Paper: PMC13547814
Source: Rummagene, which extracts columns of genes from supplementary tables. Genes are given as human symbols even where the study used another organism, and not in the table's order.

Column: jpis-56-284-s005.xls-jpis-56-284-s005-Supplementary_Table_5_Primer_sequences_used_for_RT-qPCR
Genes (6): GAPDH RBM25 PECAM1 TSR1 TLCD3A TIMP4
